Paper: PMC7507455
Gene lists read by software from the paper's tables and supplementary files (Rummagene). Names were converted to human gene symbols, whatever the organism studied; row order is not kept.

Column: MGG3-8-e1381-s001.docx-0-Supp_Table_S1_Genes_in_the_hereditary_polyposis_and_colorectal_cancer_gene_panel
Caption: by next‐generation sequencing of a gene panel for hereditary polyposis and colorectal cancer (Table **S1**)  Table S1  Click here for additional data file
Genes (16): APC, AXIN2, BMPR1A, EPCAM, MLH1, MSH2, MSH3, MSH6, MUTYH, NTHL1, PMS2, POLD1, POLE, PTEN, SMAD4, STK11
